Gene lists read by software from the paper's tables and supplementary files (Rummagene). Names were converted to human gene symbols, whatever the organism studied; row order is not kept.

Genes (8): ALPI B2M FFAR2 FFAR3 FFAR4 MUC2 RPS11 RPS18
Column: 13287_2025_Article_4840.nxml-Table_2-ALIAS

Paper: PMC12772055
